Paper: PMC10873294
Source: Rummagene, which extracts columns of genes from supplementary tables. Genes are given as human symbols even where the study used another organism, and not in the table's order.

Column: 41598_2024_52128_MOESM1_ESM.docx-0-Disulfidptosis_genes
Genes (15): ACTB, ACTN4, CAPZB, CD2AP, DSTN, FLNA, FLNB, INF2, IQGAP1, MYH10, MYH9, MYL6, PDLIM1, SLC7A11, TLN1

Column: 41598_2024_52128_MOESM1_ESM.docx-0-ICGs
Genes (46): ADORA2A, BTN2A1, BTN2A2, CD160, CD209, CD226, CD274, CD276, CD28, CD40, CD47, CD70, CD80, CD86, CD96, CEACAM1, HAVCR2, HLA-A, HLA-B, HLA-C, HLA-DMA, HLA-DMB, HLA-DOA, HLA-DPA1, HLA-DPB1, HLA-DQA1, HLA-DQB1, HLA-DRA, HLA-DRB1, HLA-E, HLA-F, KIR2DL3, KIR2DL4, LAG3, LGALS9, PDCD1LG2, PVR, SIRPA, TDO2, TIGIT, TNFRSF14, TNFRSF18, TNFRSF9, TNFSF14, TNFSF4, VTCN1

Column: 41598_2024_52128_MOESM1_ESM.docx-1-Gene
Genes (6): CD276, CD40, TNFRSF14, TNFRSF18, TNFSF14, TNFSF4

Column: 41598_2024_52128_MOESM1_ESM.docx-2-Gene
Genes (30): AHNAK2, ASCL1, BDKRB2, BTBD17, CCL18, CD300E, CXCL3, CXCL5, DLX6, EREG, FPR2, FREM3, GSX1, HES5, IBSP, KCTD4, LIF, LRRC15, MARCO, MMP1, MMP9, MXRA5, PI3, PTX3, RPRM, SIX6, SMIM18, THBS1, TREML2, ZNF560

Column: 41598_2024_52128_MOESM1_ESM.docx-4-Transcription_factors
Genes (25): ASCL1, BATF, BHLHE40, CEBPA, CEBPB, E2F1, EGR1, FOXK1, HOXC11, HOXC9, JUNB, KAT2B, LYL1, NOTCH1, RCOR1, RING1, SMC3, SOX17, SOX2, SOX9, SRF, TCF7L1, THAP11, XRN2, ZBTB33

Column: 41598_2024_52128_MOESM1_ESM.docx-4-Gene
Genes (196): AARS2, AFG2A, AHNAK2, ANAPC2, ANKRD52, AP5B1, ARL10, ARL11, BAG5, BCL2A1, BMS1, BRWD3, BTBD17, C3AR1, C5AR2, CCR1, CCR5, CCRL2, CD300C, CD300E, CDC5L, CEBPD, CELSR2, CHAF1B, CHAMP1, CLCF1, COX7B, CRYBB1, CSTA, DCHS1, DCLRE1B, DDX28, DEF6, DLL1, DNAJC9, E2F2, EBI3, EGR3, EIF4EBP2, ERCC6L, ETAA1, EXOC8, FAM181B, FAM199X, FAM20C, FEN1, FGD1, FPR2, FUBP3, GAL3ST3, GBF1, GEMIN5, GFER, GID8, GIGYF1, GIMAP1, GINS1, GNA15, GPR173, GPR65, GPR84, HEPACAM, HES5, HNRNPA0, HNRNPA1L2, HNRNPH2, HNRNPUL2, HOXC10, HOXC13, HOXC6, HOXC8, IER2, IER3, IGSF6, IL10, JMY, JRKL, KBTBD7, KCNK13, KIAA1143, KIF11, KIF4A, KIF5B, KLHL15, LMTK2, LRG1, LRRC25, LRRC58, MAFB, MAGEF1, MAPRE1, MCM6, MEX3C, MLLT1, MMP15, MNDA, MOCS3, MSL2, MTF1, MYCT1, NACC1, NEIL3, NHLRC2, NOVA2, NRARP, NRROS, NUCKS1, NUP133, OLIG2, OSM, OSTF1, OTUD3, P2RY11, P2RY13, PATL1, PJA1, PLEK, PLXNA3, PPP1R9B, PRPF38A, PURA, PURG, PYCARD, RBM14, RBM15B, RBM27, RGP1, RHOG, RMI2, RNASE2, RNF168, RNF169, RRP1B, SASH3, SASS6, SBK1, SELPLG, SKI, SLC29A3, SMARCA5, SMG5, SOCS3, SOWAHD, SOX21, SOX8, SURF6, TADA2B, TAF3, TAF5, TAF9B, THBS1, TIPE2, TLR2, TLR7, TMED8, TMEM119, TMEM256, TNFAIP8, TOP1, TP53RK, TSHZ1, UBQLN2, UBQLN4, USP27X, VANGL2, VASN, VPS4A, ZBTB12, ZBTB2, ZBTB22, ZBTB24, ZBTB34, ZBTB39, ZBTB9, ZDHHC22, ZFP91, ZNF275, ZNF281, ZNF319, ZNF335, ZNF367, ZNF594, ZNF629, ZNF646, ZNF70, ZNF740, ZNF768, ZNF770, ZNF777, ZNF8, ZNF805, ZNF853, ZNF865, ZRANB1, ZXDA, ZXDB
